Paper: PMC6148962
Gene lists read by software from the paper's tables and supplementary files (Rummagene). Names were converted to human gene symbols, whatever the organism studied; row order is not kept.

Column: 12943_2018_Article_890.nxml--Protein_name
Caption: and 11 SAAVs in 5 proteins only occurred in MT samples (Fig. 7e; Table **4**)  SAAVs in MT-specifical sampleCCT6ACATACTN1JUPARF4FAM3DHLA-B
Genes (7): ACTN1 ARF4 CAT CCT6A FAM3D HLA-B JUP
